Paper: PMC11965704
Source: Rummagene, which extracts columns of genes from supplementary tables. Genes are given as human symbols even where the study used another organism, and not in the table's order.

Column: MCO2-6-e70171-s001.docx-1-ATG5
Genes (5): CD8A, HMGB1, IL17A, MYD88, PRF1

Column: MCO2-6-e70171-s001.docx-1-BAX
Genes (5): CD8B, HSP90AA1, IL17RA, NLRP3, TLR4

Column: MCO2-6-e70171-s001.docx-1-CALR
Genes (5): CXCR3, IFNA1, IL1B, NT5E, TNF
